Paper: PMC11989494
Gene lists read by software from the paper's tables and supplementary files (Rummagene). Names were converted to human gene symbols, whatever the organism studied; row order is not kept.

Column: ijms-26-03220.nxml-Table_2-Gene
Genes (7): TSC2, FH, TSC1, EDA, MED12, ENG, TMC8
